Paper: PMC7131892 (part 194 of 222)
Gene lists read by software from the paper's tables and supplementary files (Rummagene). Names were converted to human gene symbols, whatever the organism studied; row order is not kept.

Column: NIHMS1554664-supplement-Sup_DataSet_6.xlsx-GO_Neuron_SCZ-Unnamed_252
Genes (10): ADGRB3, CALM3, CBR4, CCT8, EPHA2, FIGN, NHLRC1, TBC1D26, TMPRSS13, UBA52

Column: NIHMS1554664-supplement-Sup_DataSet_6.xlsx-GO_Neuron_SCZ-Unnamed_253
Genes (9): CASP1, CCDC28B, DDX28, GLRA3, HK1, ITGA7, PSMB11, RORC, SUMO2

Column: NIHMS1554664-supplement-Sup_DataSet_6.xlsx-GO_Neuron_SCZ-Unnamed_254
Genes (8): BRSK1, CASP5, CD164, DUSP10, GHRL, LRRK2, PAM, RUVBL2

Column: NIHMS1554664-supplement-Sup_DataSet_6.xlsx-GO_Neuron_SCZ-Unnamed_255
Genes (8): ADAM10, C1QTNF2, CCDC116, DDX41, HAX1, HEY2, KCNB1, KCTD21

Column: NIHMS1554664-supplement-Sup_DataSet_6.xlsx-GO_Neuron_SCZ-Unnamed_256
Genes (8): AGT, CCNF, CLCA2, DNAH2, GLRA1, HMHB1, ITPKB, RNF222

Column: NIHMS1554664-supplement-Sup_DataSet_6.xlsx-GO_Neuron_SCZ-Unnamed_257
Genes (8): DDX51, DISC1, EGLN1, FHIT, PARP1, PINK1, PREPL, SCUBE3

Column: NIHMS1554664-supplement-Sup_DataSet_6.xlsx-GO_Neuron_SCZ-Unnamed_258
Genes (8): ATP6V0A2, BBS5, CHRND, GIP, LONP1, SOX13, STAMBPL1, TRIM4

Column: NIHMS1554664-supplement-Sup_DataSet_6.xlsx-GO_Neuron_SCZ-Unnamed_259
Genes (8): ADAMTS14, ATP13A2, DNAH14, DPYS, FLNB, IVL, SIAH1, ZC3H8

Column: NIHMS1554664-supplement-Sup_DataSet_6.xlsx-GO_Neuron_SCZ-Unnamed_260
Genes (8): ANAPC7, ATP6V0C, EDNRB, FANCD2, HIPK1, SENP7, SIGMAR1, VPS11

Column: NIHMS1554664-supplement-Sup_DataSet_6.xlsx-GO_Neuron_SCZ-Unnamed_261
Genes (8): ATP4B, GATA4, MVB12B, NFKBIZ, PPP4R2, STOM, USP8, VPS28

Column: NIHMS1554664-supplement-Sup_DataSet_6.xlsx-GO_Neuron_SCZ-Unnamed_262
Genes (8): ALAD, HLX, KIF18B, NLRP3, RGPD4, SPICE1, SPPL2A, TCTA

Column: NIHMS1554664-supplement-Sup_DataSet_6.xlsx-GO_Neuron_SCZ-Unnamed_263
Genes (8): APH1B, BIN1, CNST, DCAF1, KIF15, NACC2, PCBP2, TOR3A

Column: NIHMS1554664-supplement-Sup_DataSet_6.xlsx-GO_Neuron_SCZ-Unnamed_264
Genes (8): CDK9, COPS4, FBXL22, KATNA1, PDSS1, PIK3R1, POC1A, VSNL1

Column: NIHMS1554664-supplement-Sup_DataSet_6.xlsx-GO_Neuron_SCZ-Unnamed_265
Genes (8): CAMK2G, CEP44, ENPEP, FZD5, IFNA5, KIF24, NIBAN2, TOPORS

Column: NIHMS1554664-supplement-Sup_DataSet_6.xlsx-GO_Neuron_SCZ-Unnamed_266
Genes (8): APIP, CASP6, CCN3, CCT3, CD2AP, DYNC2H1, IFNA16, RANBP3L

Column: NIHMS1554664-supplement-Sup_DataSet_6.xlsx-GO_Neuron_SCZ-Unnamed_267
Genes (8): AIM2, C1RL, CDKN2A, CPSF7, DNAH17, WWP2, YAP1, ZNF12

Column: NIHMS1554664-supplement-Sup_DataSet_6.xlsx-GO_Neuron_SCZ-Unnamed_268
Genes (8): ALDOA, ATP2A1, CSNK1E, DHH, IFNK, NKX6-1, PHAX, STRA6

Column: NIHMS1554664-supplement-Sup_DataSet_6.xlsx-GO_Neuron_SCZ-Unnamed_269
Genes (8): CELA1, DCAF13, IL17RC, LONP1, MMP3, TRIM54, UBXN2B, ZEB1

Column: NIHMS1554664-supplement-Sup_DataSet_6.xlsx-GO_Neuron_SCZ-Unnamed_270
Genes (8): ADAM21, ATM, KCNA6, MYOF, RNF103, TMEM67, XRCC6, ZC3H12A

Column: NIHMS1554664-supplement-Sup_DataSet_6.xlsx-GO_Neuron_SCZ-Unnamed_271
Genes (8): BAP1, CEBPA, LBX1, MAT1A, MYO18A, OCSTAMP, WDR20, WRN

Column: NIHMS1554664-supplement-Sup_DataSet_6.xlsx-GO_Neuron_SCZ-Unnamed_272
Genes (7): ABCB8, ITGB1, KCTD14, PRKCD, RBP4, TTC8, USP3

Column: NIHMS1554664-supplement-Sup_DataSet_6.xlsx-GO_Neuron_SCZ-Unnamed_273
Genes (7): ABRAXAS2, ADAMTS17, BLM, ICE1, IL18, MSTN, TDO2

Column: NIHMS1554664-supplement-Sup_DataSet_6.xlsx-GO_Neuron_SCZ-Unnamed_274
Genes (7): CHRNA1, F2RL1, HOMER1, MYH6, PCSK6, POU4F2, STOX1

Column: NIHMS1554664-supplement-Sup_DataSet_6.xlsx-GO_Neuron_SCZ-Unnamed_275
Genes (7): ADAM8, DNAH10, FURIN, PFKM, RAPSN, SHH, TMOD3

Column: NIHMS1554664-supplement-Sup_DataSet_6.xlsx-GO_Neuron_SCZ-Unnamed_276
Genes (7): ADAM17, CCDC38, FGF2, GJA1, MYO1C, SEC11A, SLC30A8

Column: NIHMS1554664-supplement-Sup_DataSet_6.xlsx-GO_Neuron_SCZ-Unnamed_277
Genes (7): ACMSD, CEP57, CXCL9, GPER1, KIF13B, TMEM178A, UQCRC2

Column: NIHMS1554664-supplement-Sup_DataSet_6.xlsx-GO_Neuron_SCZ-Unnamed_278
Genes (7): ADAMTS18, BCL2L11, DDX42, LEF1, MICALL2, POU4F1, ZFYVE19

Column: NIHMS1554664-supplement-Sup_DataSet_6.xlsx-GO_Neuron_SCZ-Unnamed_279
Genes (6): CDK5, CTRL, DCLRE1C, KCTD15, NDEL1, PPP3CA

Column: NIHMS1554664-supplement-Sup_DataSet_6.xlsx-GO_Neuron_SCZ-Unnamed_280
Genes (7): ATP10A, CAMK4, DPEP3, MCOLN2, PLEKHA7, PRICKLE1, YWHAZ

Column: NIHMS1554664-supplement-Sup_DataSet_6.xlsx-GO_Neuron_SCZ-Unnamed_281
Genes (7): DDX47, NPEPPS, PANX3, PCLAF, SYK, TARBP2, ZFP36L2

Column: NIHMS1554664-supplement-Sup_DataSet_6.xlsx-GO_Neuron_SCZ-Unnamed_282
Genes (7): CEP295, DCTN5, ERCC6, GBP5, HHEX, RB1, SCRN2

Column: NIHMS1554664-supplement-Sup_DataSet_6.xlsx-GO_Neuron_SCZ-Unnamed_283
Genes (7): CCT2, KIF4B, MERTK, METTL21C, PLK1, RHBDL3, RHOC

Column: NIHMS1554664-supplement-Sup_DataSet_6.xlsx-GO_Neuron_SCZ-Unnamed_284
Genes (7): AFG3L2, APBB1, CMTM7, DIS3L, KCTD18, RTEL1, TCF12

Column: NIHMS1554664-supplement-Sup_DataSet_6.xlsx-GO_Neuron_SCZ-Unnamed_285
Genes (6): BNIP2, CD8A, CLEC4E, MCU, MEP1B, NUDT21

Column: NIHMS1554664-supplement-Sup_DataSet_6.xlsx-GO_Neuron_SCZ-Unnamed_286
Genes (7): CEBPG, CHP2, DPP9, MYH4, RAB8A, TPM1, USP16

Column: NIHMS1554664-supplement-Sup_DataSet_6.xlsx-GO_Neuron_SCZ-Unnamed_287
Genes (6): ADAMTS10, C2CD3, KCNS2, UBASH3B, UNC45A, YWHAB

Column: NIHMS1554664-supplement-Sup_DataSet_6.xlsx-GO_Neuron_SCZ-Unnamed_288
Genes (6): CTNNB1, MYLK3, PRKCA, RNPEPL1, SMAD3, TYSND1

Column: NIHMS1554664-supplement-Sup_DataSet_6.xlsx-GO_Neuron_SCZ-Unnamed_289
Genes (6): CAPN10, CCDC88B, LRRK1, NKD1, NOD2, SLC6A1

Column: NIHMS1554664-supplement-Sup_DataSet_6.xlsx-GO_Neuron_SCZ-Unnamed_290
Genes (6): BRAF, HOOK3, OR51E2, PSMB6, SH3RF1, ZFHX3

Column: NIHMS1554664-supplement-Sup_DataSet_6.xlsx-GO_Neuron_SCZ-Unnamed_291
Genes (6): AXIN2, CACNB3, KLK3, PLCL2, SKI, UNC45B

Column: NIHMS1554664-supplement-Sup_DataSet_6.xlsx-GO_Neuron_SCZ-Unnamed_292
Genes (6): AFG3L2, CEP120, COLEC12, KLF10, MMEL1, MTCL1

Column: NIHMS1554664-supplement-Sup_DataSet_6.xlsx-GO_Neuron_SCZ-Unnamed_293
Genes (6): ATF5, CELA2A, CHRM1, FZD7, GATA6, KCNB1

Column: NIHMS1554664-supplement-Sup_DataSet_6.xlsx-GO_Neuron_SCZ-Unnamed_294
Genes (6): ADAM9, ARRB2, FCN3, NPM2, PPARGC1B, RGS14

Column: NIHMS1554664-supplement-Sup_DataSet_6.xlsx-GO_Neuron_SCZ-Unnamed_295
Genes (6): ARK2C, BATF, CDA, CELA3A, CEP120, CLIC4

Column: NIHMS1554664-supplement-Sup_DataSet_6.xlsx-GO_Neuron_SCZ-Unnamed_296
Genes (6): CCDC8, CD109, FCER1G, MFF, PIGK, SMAD4

Column: NIHMS1554664-supplement-Sup_DataSet_6.xlsx-GO_Neuron_SCZ-Unnamed_297
Genes (6): CKAP2L, LGALS9, MMP14, MYOM3, SCUBE1, TINAGL1

Column: NIHMS1554664-supplement-Sup_DataSet_6.xlsx-GO_Neuron_SCZ-Unnamed_298
Genes (6): AMFR, DMRTA2, IL13, IL34, LRRC45, PSMA5

Column: NIHMS1554664-supplement-Sup_DataSet_6.xlsx-GO_Neuron_SCZ-Unnamed_299
Genes (6): CD53, CHD3, ITGAM, KIT, SHKBP1, USP21

Column: NIHMS1554664-supplement-Sup_DataSet_6.xlsx-GO_Neuron_SCZ-Unnamed_300
Genes (6): ADAMTSL4, BRAF, CASQ1, CD3G, CNTROB, PYDC1

Column: NIHMS1554664-supplement-Sup_DataSet_6.xlsx-GO_Neuron_SCZ-Unnamed_301
Genes (6): ACTA1, CD1D, CHRNB2, CTSK, FAM161A, NLGN2

Column: NIHMS1554664-supplement-Sup_DataSet_6.xlsx-GO_Neuron_SCZ-Unnamed_302
Genes (6): CRTC2, FCER1G, MEIS1, MINDY1, MYRIP, PKHD1

Column: NIHMS1554664-supplement-Sup_DataSet_6.xlsx-GO_Neuron_SCZ-Unnamed_303
Genes (6): ADAM15, C1QC, MYH15, NACC1, RPS7, YWHAG

Column: NIHMS1554664-supplement-Sup_DataSet_6.xlsx-GO_Neuron_SCZ-Unnamed_304
Genes (6): BOC, CDK1, MACROD2, PGLYRP3, PSEN2, SQSTM1

Column: NIHMS1554664-supplement-Sup_DataSet_6.xlsx-GO_Neuron_SCZ-Unnamed_305
Genes (6): CAMK2D, IQCB1, NLRP3, REN, TCAF2, ZBTB7B

Column: NIHMS1554664-supplement-Sup_DataSet_6.xlsx-GO_Neuron_SCZ-Unnamed_306
Genes (6): ANK2, CD14, FCRL3, KCNF1, MZT2A, SCRN3

Column: NIHMS1554664-supplement-Sup_DataSet_6.xlsx-GO_Neuron_SCZ-Unnamed_307
Genes (6): CPO, KIF5B, MEGF10, PGLYRP2, TNKS, WDCP

Column: NIHMS1554664-supplement-Sup_DataSet_6.xlsx-GO_Neuron_SCZ-Unnamed_308
Genes (6): CXCL14, GPR27, IKZF3, MAP3K11, RHBDD1, SMARCAD1

Column: NIHMS1554664-supplement-Sup_DataSet_6.xlsx-GO_Neuron_SCZ-Unnamed_309
Genes (6): BIN3, ECE2, NAXE, PLA2G1B, PLK3, TAL1

Column: NIHMS1554664-supplement-Sup_DataSet_6.xlsx-GO_Neuron_SCZ-Unnamed_310
Genes (6): AIM2, CEP19, CORIN, GTF3C5, TRH, WNT4

Column: NIHMS1554664-supplement-Sup_DataSet_6.xlsx-GO_Neuron_SCZ-Unnamed_311
Genes (6): BBS1, IL23R, NOTCH1, PRKCE, USP53, ZC3H12A

Column: NIHMS1554664-supplement-Sup_DataSet_6.xlsx-GO_Neuron_SCZ-Unnamed_312
Genes (6): ADAMTS16, BRSK2, NLRP3, PDSS2, PPID, ZEB1

Column: NIHMS1554664-supplement-Sup_DataSet_6.xlsx-GO_Neuron_SCZ-Unnamed_313
Genes (6): ANKRD1, CEP135, GZMA, HCN1, PTGER4, SLAMF6

Column: NIHMS1554664-supplement-Sup_DataSet_6.xlsx-GO_Neuron_SCZ-Unnamed_314
Genes (6): ADAMTS19, COL1A2, DCTN2, FGG, IL20, VAX1

Column: NIHMS1554664-supplement-Sup_DataSet_6.xlsx-GO_Neuron_SCZ-Unnamed_315
Genes (6): CKAP5, FGA, FZD5, KCNV1, PM20D2, TCF7L2

Column: NIHMS1554664-supplement-Sup_DataSet_6.xlsx-GO_Neuron_SCZ-Unnamed_316
Genes (6): ADAM12, AGBL3, CCDC14, FGB, HGSNAT, IHH

Column: NIHMS1554664-supplement-Sup_DataSet_6.xlsx-GO_Neuron_SCZ-Unnamed_317
Genes (6): AOPEP, CCDC85B, EOMES, HDAC3, RASEF, TAGLN

Column: NIHMS1554664-supplement-Sup_DataSet_6.xlsx-GO_Neuron_SCZ-Unnamed_318
Genes (6): AZI2, BCL2, FBP1, JPH2, MINDY3, SSNA1

Column: NIHMS1554664-supplement-Sup_DataSet_6.xlsx-GO_Neuron_SCZ-Unnamed_319
Genes (6): CLDN3, HABP2, MKX, PRNP, RTTN, TGFBR2

Column: NIHMS1554664-supplement-Sup_DataSet_6.xlsx-GO_Neuron_SCZ-Unnamed_320
Genes (6): ADAM12, C1QTNF4, CETN1, IFI16, ITGB1, VCP

Column: NIHMS1554664-supplement-Sup_DataSet_6.xlsx-GO_Neuron_SCZ-Unnamed_321
Genes (6): C2CD2L, CTF1, CTLA4, HASPIN, IMMP1L, STOML2

Column: NIHMS1554664-supplement-Sup_DataSet_6.xlsx-GO_Neuron_SCZ-Unnamed_322
Genes (6): ARID5B, PAMR1, PDE4DIP, PF4, RASGRP1, TSC1

Column: NIHMS1554664-supplement-Sup_DataSet_6.xlsx-GO_Neuron_SCZ-Unnamed_323
Genes (6): CAPN5, CCL19, CCR1, PDCD4, PPP1R42, VWA2

Column: NIHMS1554664-supplement-Sup_DataSet_6.xlsx-GO_Neuron_SCZ-Unnamed_324
Genes (6): ABLIM3, AKAP6, GEN1, KCNC2, ST14, ZC3H12A

Column: NIHMS1554664-supplement-Sup_DataSet_6.xlsx-GO_Neuron_SCZ-Unnamed_325
Genes (6): AURKB, CEP57, GGTLC1, SAA1, SAV1, SLC9B2

Column: NIHMS1554664-supplement-Sup_DataSet_6.xlsx-GO_Neuron_SCZ-Unnamed_326
Genes (6): ADAM33, CCDC66, IL15, ILK, JUP, POU4F1

Column: NIHMS1554664-supplement-Sup_DataSet_6.xlsx-GO_Neuron_SCZ-Unnamed_327
Genes (6): F2RL1, HOMER1, MMP3, PCGF5, PLK3, TAF10

Column: NIHMS1554664-supplement-Sup_DataSet_6.xlsx-GO_Neuron_SCZ-Unnamed_328
Genes (6): CARTPT, CD34, CNDP1, MBNL1, NPM1, PRTG

Column: NIHMS1554664-supplement-Sup_DataSet_6.xlsx-GO_Neuron_SCZ-Unnamed_329
Genes (6): GJA1, IST1, PRSS23, TLR1, TLR3, YWHAB

Column: NIHMS1554664-supplement-Sup_DataSet_6.xlsx-GO_Neuron_SCZ-Unnamed_330
Genes (6): CSF2, EXOC7, LEP, NUDT21, PRSS53, UTRN

Column: NIHMS1554664-supplement-Sup_DataSet_6.xlsx-GO_Neuron_SCZ-Unnamed_331
Genes (6): ADAM8, CITED2, HNRNPU, HRAS, NDN, NOD2

Column: NIHMS1554664-supplement-Sup_DataSet_6.xlsx-GO_Neuron_SCZ-Unnamed_332
Genes (6): ADAM17, CD3D, CEP135, HOXB4, IL31RA, UCHL1

Column: NIHMS1554664-supplement-Sup_DataSet_6.xlsx-GO_Neuron_SCZ-Unnamed_333
Genes (6): LCK, PDZK1, RRM1, SHH, USP12, WNT3A

Column: NIHMS1554664-supplement-Sup_DataSet_6.xlsx-GO_Neuron_SCZ-Unnamed_334
Genes (6): CEP63, CPB1, DCSTAMP, GLMN, OBSCN, SRR

Column: NIHMS1554664-supplement-Sup_DataSet_6.xlsx-GO_Neuron_SCZ-Unnamed_335
Genes (6): ANGPTL4, DHX36, RUVBL2, SORBS2, SYK, TMPRSS11D

Column: NIHMS1554664-supplement-Sup_DataSet_6.xlsx-GO_Neuron_SCZ-Unnamed_336
Genes (6): ATG13, CABCOCO1, CXADR, TMC8, TSHR, ZUP1

Column: NIHMS1554664-supplement-Sup_DataSet_6.xlsx-GO_Neuron_SCZ-Unnamed_337
Genes (6): CHODL, FBXL7, LPL, OTULIN, TK1, TSC1

Column: NIHMS1554664-supplement-Sup_DataSet_6.xlsx-GO_Neuron_SCZ-Unnamed_338
Genes (6): EPHB1, KCTD5, METTL3, PDE4B, SFN, UCHL1

Column: NIHMS1554664-supplement-Sup_DataSet_6.xlsx-GO_Neuron_SCZ-Unnamed_339
Genes (6): CDK5R1, CIB1, IL25, MMP21, SCARA5, TTN

Column: NIHMS1554664-supplement-Sup_DataSet_6.xlsx-GO_Neuron_SCZ-Unnamed_340
Genes (6): FBN1, H3-4, HSF1, MIEF2, PSMA8, ZNF689

Column: NIHMS1554664-supplement-Sup_DataSet_6.xlsx-GO_Neuron_SCZ-Unnamed_341
Genes (6): ARIH2, BICD2, KCNV2, PRR14, RAG1, TMPRSS15

Column: NIHMS1554664-supplement-Sup_DataSet_6.xlsx-GO_Neuron_SCZ-Unnamed_342
Genes (6): ADAMTS1, CLEC4E, IL17RA, KCTD6, KLHL40, SPATC1

Column: NIHMS1554664-supplement-Sup_DataSet_6.xlsx-GO_Neuron_SCZ-Unnamed_343
Genes (6): ADAMTS5, CLEC4D, DMAP1, HEPACAM2, MLKL, NRG1

Column: NIHMS1554664-supplement-Sup_DataSet_6.xlsx-GO_Neuron_SCZ-Unnamed_344
Genes (6): ALOX15B, B2M, FZD1, H2AX, TRAPPC11, USP43

Column: NIHMS1554664-supplement-Sup_DataSet_6.xlsx-GO_Neuron_SCZ-Unnamed_345
Genes (6): FBF1, KCTD19, KIT, OAZ2, OTUD6B, STAT6

Column: NIHMS1554664-supplement-Sup_DataSet_6.xlsx-GO_Neuron_SCZ-Unnamed_346
Genes (6): CD3D, HCLS1, MAT2A, RGPD4, SKI, USP25

Column: NIHMS1554664-supplement-Sup_DataSet_6.xlsx-GO_Neuron_SCZ-Unnamed_347
Genes (6): AXL, KDM8, LETM1, MRAS, RPH3AL, SFI1

Column: NIHMS1554664-supplement-Sup_DataSet_6.xlsx-GO_Neuron_SCZ-Unnamed_348
Genes (6): F2R, MFF, MMP16, NFKBID, PAXBP1, UVRAG

Column: NIHMS1554664-supplement-Sup_DataSet_6.xlsx-GO_Neuron_SCZ-Unnamed_349
Genes (6): ADAMTS3, CDC50B, DFFB, ITSN2, LY6D, RCAN1

Column: NIHMS1554664-supplement-Sup_DataSet_6.xlsx-GO_Neuron_SCZ-Unnamed_350
Genes (6): ACTC1, ADAMTSL3, CALM1, CTNNB1, LIMS1, NLRP10

Column: NIHMS1554664-supplement-Sup_DataSet_6.xlsx-GO_Neuron_SCZ-Unnamed_351
Genes (6): BTG2, CEP290, CSF1R, FADD, NLGN1, USP16

Column: NIHMS1554664-supplement-Sup_DataSet_6.xlsx-GO_Neuron_SCZ-Unnamed_352
Genes (6): BATF2, DCAF12, PDCD6IP, PLPP7, SLC35D3, TYSND1

Column: NIHMS1554664-supplement-Sup_DataSet_6.xlsx-GO_Neuron_SCZ-Unnamed_353
Genes (6): HCAR2, LMNA, RBPJ, SPOUT1, TMED10, ZFYVE9

Column: NIHMS1554664-supplement-Sup_DataSet_6.xlsx-GO_Neuron_SCZ-Unnamed_354
Genes (6): CADM1, IRF2BP2, KIAA0753, MMP14, MYL3, SLC26A5

Column: NIHMS1554664-supplement-Sup_DataSet_6.xlsx-GO_Neuron_SCZ-Unnamed_355
Genes (6): ABAT, FOXH1, KCNS3, MZT1, RHOH, SPPL3

Column: NIHMS1554664-supplement-Sup_DataSet_6.xlsx-GO_Neuron_SCZ-Unnamed_356
Genes (6): GAS6, MAML1, NUP62, RHBDL2, STAT3, TRMT61B

Column: NIHMS1554664-supplement-Sup_DataSet_6.xlsx-GO_Neuron_SCZ-Unnamed_357
Genes (6): CEP43, CPA2, IL7R, INSR, PRKD1, SCGB3A1

Column: NIHMS1554664-supplement-Sup_DataSet_6.xlsx-GO_Neuron_SCZ-Unnamed_358
Genes (6): CPA5, DYNLT2B, IL12A, KCNG3, PLA2G6, SELENON

Column: NIHMS1554664-supplement-Sup_DataSet_6.xlsx-GO_Neuron_SCZ-Unnamed_359
Genes (6): ADAMTS4, INPP5D, KCND3, PTP4A3, TRIM59, WNT4

Column: NIHMS1554664-supplement-Sup_DataSet_6.xlsx-GO_Neuron_SCZ-Unnamed_360
Genes (6): ARL2, C1QC, LGALS9, LRRC8C, NEXN, STING1

Column: NIHMS1554664-supplement-Sup_DataSet_6.xlsx-GO_Neuron_SCZ-Unnamed_361
Genes (6): HAUS3, IGSF8, PSMB4, RFX6, ROR2, TRAPPC12

Column: NIHMS1554664-supplement-Sup_DataSet_6.xlsx-GO_Neuron_SCZ-Unnamed_362
Genes (6): C1R, CIB1, PRELID1, PRND, UBXN2B, VANGL2

Column: NIHMS1554664-supplement-Sup_DataSet_6.xlsx-GO_Neuron_SCZ-Unnamed_363
Genes (6): ACE, ATF3, CCDC13, GPR183, MAPK11, PRNP

Column: NIHMS1554664-supplement-Sup_DataSet_6.xlsx-GO_Neuron_SCZ-Unnamed_364
Genes (6): CAPN2, EIF2AK3, FASN, HAUS5, PIP, UBE2L3

Column: NIHMS1554664-supplement-Sup_DataSet_6.xlsx-GO_Neuron_SCZ-Unnamed_365
Genes (6): ADAMTS13, DNAAF4, IRS2, MALT1, ONECUT1, SGCB

Column: NIHMS1554664-supplement-Sup_DataSet_6.xlsx-GO_Neuron_SCZ-Unnamed_366
Genes (5): DPAGT1, FCN2, FOS, UBL4B, XIRP2

Column: NIHMS1554664-supplement-Sup_DataSet_6.xlsx-GO_Neuron_SCZ-Unnamed_367
Genes (5): FSHR, PCSK7, PDLIM5, RASGRP1, SLC51B

Column: NIHMS1554664-supplement-Sup_DataSet_6.xlsx-GO_Neuron_SCZ-Unnamed_369
Genes (5): BMP10, CHP1, DCD, JAGN1, JUP

Column: NIHMS1554664-supplement-Sup_DataSet_6.xlsx-GO_Neuron_SCZ-Unnamed_370
Genes (5): COL6A3, JOSD2, LRRK2, RNF213, SOCS5

Column: NIHMS1554664-supplement-Sup_DataSet_6.xlsx-GO_Neuron_SCZ-Unnamed_371
Genes (5): C1QTNF1, HMGB1, JUNB, LMOD3, SENP3

Column: NIHMS1554664-supplement-Sup_DataSet_6.xlsx-GO_Neuron_SCZ-Unnamed_372
Genes (5): ASRGL1, CHD7, HRAS, IL1RAP, LMOD1

Column: NIHMS1554664-supplement-Sup_DataSet_6.xlsx-GO_Neuron_SCZ-Unnamed_373
Genes (5): EOMES, KCTD13, PPIA, PTGER4, USP24

Column: NIHMS1554664-supplement-Sup_DataSet_6.xlsx-GO_Neuron_SCZ-Unnamed_374
Genes (5): CTRC, MYO18A, PIK3CD, SLC22A1, TGFBR2

Column: NIHMS1554664-supplement-Sup_DataSet_6.xlsx-GO_Neuron_SCZ-Unnamed_375
Genes (5): BCL2, DDIT3, PEF1, TCF23, TOMM7

Column: NIHMS1554664-supplement-Sup_DataSet_6.xlsx-GO_Neuron_SCZ-Unnamed_376
Genes (5): BOK, HEYL, IFNB1, OMA1, SRC

Column: NIHMS1554664-supplement-Sup_DataSet_6.xlsx-GO_Neuron_SCZ-Unnamed_377
Genes (5): GRIN1, MALT1, MYO1C, MYSM1, SFMBT1

Column: NIHMS1554664-supplement-Sup_DataSet_6.xlsx-GO_Neuron_SCZ-Unnamed_378
Genes (5): CEBPB, MBP, SAP30, SHMT1, USP1

Column: NIHMS1554664-supplement-Sup_DataSet_6.xlsx-GO_Neuron_SCZ-Unnamed_379
Genes (5): CLEC9A, NCSTN, RANBP3L, RASGRP1, TRIM72

Column: NIHMS1554664-supplement-Sup_DataSet_6.xlsx-GO_Neuron_SCZ-Unnamed_380
Genes (5): KCNA3, PM20D1, TBX20, TFDP1, THEMIS

Column: NIHMS1554664-supplement-Sup_DataSet_6.xlsx-GO_Neuron_SCZ-Unnamed_381
Genes (5): CAPN2, CCL19, KCNA2, MYOZ3, UBL5

Column: NIHMS1554664-supplement-Sup_DataSet_6.xlsx-GO_Neuron_SCZ-Unnamed_382
Genes (5): CAPN13, HEY1, MIEF2, SP3, TCAF1

Column: NIHMS1554664-supplement-Sup_DataSet_6.xlsx-GO_Neuron_SCZ-Unnamed_383
Genes (5): CEP290, CTSS, ESRRA, GBA1, SHH

Column: NIHMS1554664-supplement-Sup_DataSet_6.xlsx-GO_Neuron_SCZ-Unnamed_384
Genes (5): GRB2, IHH, SOX17, TRIB1, UNC13B

Column: NIHMS1554664-supplement-Sup_DataSet_6.xlsx-GO_Neuron_SCZ-Unnamed_385
Genes (5): ANKZF1, CCR9, GPER1, IMPDH2, SCAMP5

Column: NIHMS1554664-supplement-Sup_DataSet_6.xlsx-GO_Neuron_SCZ-Unnamed_386
Genes (5): AQP11, ATXN7, CDK5, SREBF2, STAT5B

Column: NIHMS1554664-supplement-Sup_DataSet_6.xlsx-GO_Neuron_SCZ-Unnamed_387
Genes (5): ADAMTS9, EFCAB7, FOXK1, KCNG2, LIG4

Column: NIHMS1554664-supplement-Sup_DataSet_6.xlsx-GO_Neuron_SCZ-Unnamed_388
Genes (5): BEND3, CPA3, LEP, MYORG, RACK1

Column: NIHMS1554664-supplement-Sup_DataSet_6.xlsx-GO_Neuron_SCZ-Unnamed_389
Genes (5): CFL2, CHUK, KCTD12, RAG2, ZC3H12A

Column: NIHMS1554664-supplement-Sup_DataSet_6.xlsx-GO_Neuron_SCZ-Unnamed_390
Genes (5): FARSA, LEPROT, SENP2, TRAF6, TSC1

Column: NIHMS1554664-supplement-Sup_DataSet_6.xlsx-GO_Neuron_SCZ-Unnamed_391
Genes (5): ANKRD2, BAP1, FIS1, PTPN2, SHARPIN

Column: NIHMS1554664-supplement-Sup_DataSet_6.xlsx-GO_Neuron_SCZ-Unnamed_392
Genes (5): ANG, HIF1AN, ITLN1, METAP1, SART1

Column: NIHMS1554664-supplement-Sup_DataSet_6.xlsx-GO_Neuron_SCZ-Unnamed_393
Genes (5): APEH, AVPR1A, CLCF1, DCTPP1, VAMP2

Column: NIHMS1554664-supplement-Sup_DataSet_6.xlsx-GO_Neuron_SCZ-Unnamed_394
Genes (5): COPS2, HMSD, PRSS12, RCC1, ZNF683

Column: NIHMS1554664-supplement-Sup_DataSet_6.xlsx-GO_Neuron_SCZ-Unnamed_395
Genes (5): FRS2, IFNW1, KCTD4, OTUD4, TRIM16

Column: NIHMS1554664-supplement-Sup_DataSet_6.xlsx-GO_Neuron_SCZ-Unnamed_396
Genes (5): CASP3, FZD8, ILK, ORM2, PRF1

Column: NIHMS1554664-supplement-Sup_DataSet_6.xlsx-GO_Neuron_SCZ-Unnamed_397
Genes (5): ERAP1, JUN, KCTD2, MESP1, ORM1

Column: NIHMS1554664-supplement-Sup_DataSet_6.xlsx-GO_Neuron_SCZ-Unnamed_398
Genes (5): ADIPOQ, ERAP2, FAM20C, MIF, RBPMS2

Column: NIHMS1554664-supplement-Sup_DataSet_6.xlsx-GO_Neuron_SCZ-Unnamed_399
Genes (5): CD28, GREM1, INS, KLKB1, NPM1

Column: NIHMS1554664-supplement-Sup_DataSet_6.xlsx-GO_Neuron_SCZ-Unnamed_400
Genes (5): CLDN7, CLEC5A, CTNNBIP1, SMAD3, USP49

Column: NIHMS1554664-supplement-Sup_DataSet_6.xlsx-GO_Neuron_SCZ-Unnamed_401
Genes (5): DOC2B, FBXO22, GATA2, SHH, SHMT2

Column: NIHMS1554664-supplement-Sup_DataSet_6.xlsx-Go_Neuron_MDD-intersection
Genes (140): AARS1, AASS, ABCC2, ACACB, ADCYAP1R1, AK2, ALS2, ANKIB1, ARF5, ATP1A2, B4GALT7, BAD, BAIAP2L1, BAZ1B, CACNA1G, CALCR, CAMK1G, CD4, CELSR3, CFAP20, CFH, CFTR, CHRNA3, COX6A1, CPS1, CREBBP, CRY1, CTDP1, CTTNBP2, CX3CL1, DDX11, DNAJC11, DVL2, EHD2, ELAC2, ERCC1, ESR1, EXOSC7, FARP2, FCGR2B, FGR, FKBP4, FNIP2, FOLH1, FUCA2, FYN, GALC, GCLC, GOPC, GRIK5, GTF2IRD1, GUCY1B1, HSPA5, HYAL2, IFT88, ISL1, ITCH, ITGA2B, ITGA6, KDM1A, KMT2E, KRIT1, LAP3, LASP1, LYPLA2, MAD1L1, MADD, MAP4K5, MARK3, MARK4, MDH1, MED24, MEF2C, MGST1, MNAT1, NCAPD2, NCKAP1, NIPAL3, NISCH, NOS1, NOX4, NR1H3, NR1H4, NSF, NT5C2, OPRM1, ORC1, P2RX7, PAF1, PAFAH1B1, PARK7, PAX6, PEX3, PHLDB1, PIK3C2A, PLXND1, POLR2J, PON1, PPP2R5A, PPY, PRKAR2B, PROM1, PRSS3, PSME4, PTBP1, PUM2, RAB11A, RAB27B, RAD51, RBM5, RBX1, RHOA, RNF216, RPS6KA5, SCIN, SEMA3F, SLC25A17, SLC4A1, SPI1, ST3GAL1, SYNE2, SYT7, TAC1, TAS2R8, TBXA2R, TFAP2B, TRIM35, TRPM5, TTC19, UPF1, VCL, VIM, VRK2, WIPI1, WIZ, WNT5A, YAF2, YBX3, ZRANB1, ZW10

Column: NIHMS1554664-supplement-Sup_DataSet_6.xlsx-Go_Neuron_MDD-Unnamed_9
Genes (190): AARS1, ABCB5, ABCB6, ABCC1, ABCC8, ACSM3, ACTB, AKAP8L, ALS2, ANKIB1, ANLN, ARHGAP33, ARHGEF5, ARID4A, ASB4, B4GALT1, BAD, BAIAP2L1, BIRC3, CA12, CACNA1I, CASP10, CASR, CDC45, CEACAM1, CENPQ, CFLAR, CHGA, CHMP2B, CIRBP, COPZ2, CPN1, CREBBP, CRTC1, CRY1, CSF3, CTDP1, CTNNA1, CTSA, CTTNBP2, CYP51A1, DAPK2, DNAH5, DNAH9, DNAJA2, DNM1L, DSG2, E2F2, EGR2, EHD3, EP300, EPS15, ETV1, EXOSC5, FAM20A, FAP, FBXL3, FCN1, FKBP4, FKBP6, FSCN1, FUT8, GDE1, GFAP, GGCT, GNAS, GPLD1, GRIA4, GSTO2, GUCY1B1, HACD3, HSPA5, IGF1, IK, ITGA2B, ITIH4, JARID2, KCNG1, KDELR3, KDM2B, KDM7A, LAMC2, LARS2, LMO3, LRP4, MAN2B2, MARK3, MARK4, MCUB, MED24, MEF2C, MELK, MIB1, MMP9, MRE11, MTHFD1, MTHFD2, MVP, NDUFS1, NOX3, NR1H3, NR1H4, NUCKS1, NUDCD3, OAT, OPRM1, OS9, OTOA, P2RX5, P2RX7, PAF1, PAFAH1B1, PARK7, PAX6, PCDH17, PDE8B, PGLYRP1, PHLPP1, PI4KB, PIBF1, PIK3CB, PKD1, PKD2L1, PKP2, PLCG1, PLXND1, POLA2, POLR2B, POLR2J, PPP2R2C, PPP2R5B, PRKAR2B, PRKCH, PROX2, PSMC6, PSME4, PTGER3, PTPRN, RAB27B, RAD51, RAPGEF2, RFX3, RFXANK, RHOA, RNF14, RNF216, RNF7, ROS1, SAMD4A, SCIN, SCP2, SDC4, SEZ6, SIRT1, SLC12A1, SLC25A17, SLC30A9, SLC4A1, SLC4A11, SLC4A4, SLC7A2, SLC9A1, SMC3, SMG6, SNX11, SNX5, SPAST, SPI1, SRI, SYT7, TAOK3, TAS2R10, TDP1, TFAP2B, TFAP2D, TNFRSF9, TNN, TOMM22, TRAM2, TRAPPC13, TRIT1, TXNL1, UPF1, USP36, WIPI1, WNT16, WNT5A, YBX3, ZRANB1, ZW10

Column: NIHMS1554664-supplement-Sup_DataSet_6.xlsx-Go_Neuron_MDD-Unnamed_10
Genes (206): ABCB6, ABCC2, ABCC8, ABCG2, AGBL5, AHNAK, ANLN, ANO4, APOH, ARHGAP33, ARID1B, ARRDC3, ASIC2, ATG16L1, ATP1A2, ATP1B3, ATXN7L3, BAD, BCL6, BIRC5, BRCA1, CACNA1I, CACNG3, CAMK2B, CASR, CD44, CDC6, CDH1, CDK11A, CELF4, CFLAR, CHMP3, CLCA1, COX7C, CPEB3, CPS1, CPSF1, CPXM2, CREBBP, CRY1, CS, CSNK2A2, CTNNA1, CTSC, CUBN, DDX11, DENND1A, DGAT2, DIS3, DNAH11, DNM1L, DPEP1, DRD2, DTNA, DYNLL1, EFHC1, ELOA, EPHB2, ERRFI1, FCGR2B, FYN, GALC, GBA2, GBF1, GOPC, GRM1, GRM5, GSK3B, GSTP1, HACD3, HAMP, HDAC9, HIF1A, HIPK2, HSP90AA1, HSPA5, ICA1, IK, IRAK3, ISL1, JARID2, KCNJ2, KCNQ1, KIF1B, KIF2A, KLC1, KNL1, KPNA6, LARS2, LRP4, MAPK9, MARK4, MAST4, MAVS, MCOLN1, MED24, MEF2C, MEOX1, MEOX2, MGST1, MMP9, MYLIP, MYO3A, NCOA1, NDFIP2, NECTIN1, NEGR1, NFKBIA, NGFR, NID2, NMU, NOS1, NOS2, NOTCH3, NOX4, NPC1L1, NR1H4, NSUN2, NUCKS1, OPRD1, P2RX7, PAF1, PAFAH1B1, PAX6, PDE4B, PHACTR3, PHF20, PHF23, PKP1, PLOD3, PLXND1, POLR3B, POMC, PPP2R3A, PPP2R5B, PPP3CA, PSMC1, PSMC6, PTGES3, PTPRD, PTPRU, PUM2, RAB11A, RAB27B, RAD51, RANBP9, RANGAP1, RAPGEF2, RASA1, REST, RFC2, RHBG, RHOA, RNF19A, RPGRIP1L, RPL11, RPL5, SAMM50, SARM1, SARS1, SEMA3G, SERAC1, SERPINC1, SESN1, SGIP1, SIRT4, SLC12A1, SLC1A3, SLC26A3, SLC4A1, SLC4A11, SLC4A4, SLF1, SMOX, SNCA, SPAG5, SPAST, SPI1, SPPL3, SREBF1, ST6GALNAC1, SUDS3, SYNE2, SYT7, TAC1, TAL1, TAS2R1, TEKT2, TFAP2A, TGFB1, THRAP3, TMEM132A, TMEM161A, TNN, TRNT1, TRPM5, TYRO3, UFD1, UQCRC1, USP2, VRK2, WNT5A, ZAP70, ZC3H3, ZFYVE21, ZMYND10

Column: NIHMS1554664-supplement-Sup_DataSet_6.xlsx-Go_Neuron_MDD-Unnamed_11
Genes (217): AASS, ABCC2, ABCC4, ABCG2, ACOD1, ADCY9, ADD1, AGBL2, AKAP6, AKAP8, ANAPC5, ANK2, ANO10, ARID4A, ARID4B, ATP2C1, ATRN, B3GAT1, B4GALT1, BAG5, BAX, BAZ1B, BCL6, BDNF, BSN, BUB1B, CACNA1G, CACNA1I, CACNG3, CAD, CALB1, CASR, CBY1, CCAR1, CCDC88C, CD38, CD4, CDC27, CDC5L, CDH10, CDK14, CDK2AP1, CLCA1, CLOCK, CMA1, COL11A1, COL1A1, COX4I2, CPEB3, CPS1, CRB1, CREBBP, CSNK2A1, CUL7, DAPK2, DCN, DCUN1D1, DLD, DNAH11, DNAJA1, DNMBP, DPH1, DRD2, DSG2, DVL2, E2F1, EDC4, EED, EHD2, ELAVL1, EP300, EPN2, EPS15, ERRFI1, ESR1, ETV1, FAP, FGF8, FSCN3, FYN, GABRA1, GEMIN5, GNAI2, GRIA1, GRIK5, GRM5, GSK3B, GUCY1B1, HDAC4, HIPK2, HSPA5, HSPB6, HYAL2, IFT88, IGF1, ING3, JARID2, KCNH2, KDM6B, KIF2A, KMO, LDLR, LSAMP, LSM5, LYPLA2, MAPKAP1, MCM10, MEF2C, MGST2, MKS1, MRE11, MTR, NAV2, NCF1, NENF, NFKB1, NFYC, NLGN1, NMU, NOX4, NR1H3, NR1H4, NSF, NSUN2, NUCKS1, NUMBL, NUP160, OTOA, P2RX3, P2RX4, P2RX6, PARK7, PCM1, PDE7A, PERP, PHACTR3, PIBF1, PIK3C2A, PIK3CG, POU1F1, PPP2R2C, PRKAR2A, PRKCQ, PRODH, PROM1, PROX1, PRSS22, PRSS3, PSMA3, PSMA4, PSMB1, PTBP1, PYCARD, RABGAP1, RAD18, RAPGEF2, RARB, RASD2, RHCG, RHOA, RTN4R, SCFD1, SCIN, SDCCAG8, SFRP1, SGIP1, SHANK2, SIRT1, SKAP1, SLC25A26, SLC26A3, SLC26A8, SLC30A9, SLC4A11, SLC6A2, SNCA, SNX1, SNX3, SP3, SPAST, SREBF1, SRF, ST3GAL1, ST6GALNAC2, SUFU, TAS2R50, TBP, TFAP4, TFB1M, THRA, THRAP3, TIPIN, TLK2, TNC, TNFRSF9, TNN, TOMM40, TPX2, TRAF3, TRAF3IP2, TRAPPC3, TRIM32, TRIM62, TRMU, TSSK4, TTLL1, UBE2M, UBE2T, UFL1, UPF1, WDR41, WIZ, XCL1, XRCC3, XRCC5, ZMYND11, ZW10

Column: NIHMS1554664-supplement-Sup_DataSet_6.xlsx-Go_Neuron_MDD-Unnamed_12
Genes (218): ABCC2, ABCC4, ABCC8, ACTN1, ADARB1, ADGRA2, ADRB2, AGBL4, AMBRA1, ANK1, ANLN, ARID4A, ARID4B, ARPC3, ARSA, ASB4, ASPNAT, ATF2, ATP1A2, B4GALT2, BAG5, BAZ2A, BCL10, BDNF, BRCA1, BRD1, BSND, C8B, CACNA1G, CALB1, CAMK2A, CAMK2D, CARD10, CASR, CC2D2A, CCAR1, CCNE1, CD320, CDC45, CDC7, CDK14, CDK6, CHRNA4, CLC, COX4I1, CPEB4, CREB1, CRTC3, CTDP1, CTNNA1, CUL3, CX3CL1, CYRIB, DAG1, DCN, DCUN1D5, DDX11, DENND1A, DMPK, DNAH1, DNAH11, DNAH5, DNAH9, DRD2, DRD3, DSG2, DSP, EFHC1, EP300, ERBB3, ERBB4, ERLEC1, ERLIN1, ERRFI1, ESR1, EXOSC3, FCGR2B, FECH, FGB, FGF4, FOXN3, FOXP1, FSCN1, FSTL4, GABRA1, GAPVD1, GBA2, GHSR, GLRX2, GLS, GNAS, GPX1, GRIK3, GSK3B, GSTZ1, HERC1, HNRNPC, HOMER1, HSCB, HSD17B6, HSPA5, HTT, IDI1, IGFBP5, INA, ISL1, ITIH3, ITPR1, IYD, KAT6A, KMT2A, L3MBTL3, LARS2, MAPKAP1, MAST2, MATK, MATR3, MED24, MEGF11, METTL1, MGRN1, MICALL1, MMP11, MNAT1, MPO, MTA3, MTHFD1, MTRR, NCALD, NCAPG, NFE2L2, NOX4, NR1H3, NR1H4, NRG1, NRXN1, NSF, OSBPL7, P2RX7, PAFAH1B1, PARK7, PCID2, PER1, PIP5K1B, PKD2, PKP2, PLET1, PPARG, PPARGC1A, PPP1R12B, PRKAR2B, PRKCZ, PRKD2, PRORP, PSMA4, PSMB4, PSMC1, PSME4, PTCD2, PTPRD, PTPRN, RAB11FIP3, RAD18, RALBP1, RANBP1, RAPGEF2, RAPSN, RHBDD2, RHOA, RPA3, SCARB1, SCN4A, SCNN1A, SDCCAG8, SEZ6, SHISA9, SIRT1, SIRT4, SIRT6, SLC12A1, SLC25A26, SLC26A3, SLC4A9, SLC9A1, SMARCA4, SNW1, SPATA6, ST6GAL1, STMN1, SUFU, SYNE2, SYT10, TAL1, TAOK3, TFAP2A, TIGAR, TNFRSF1B, TNRC6B, TOLLIP, TOMM70, TPR, TRAPPC12, TRIM32, TRIP4, TRPA1, TSC2, TSPAN12, TSPAN32, TXNL1, UBA6, UFD1, UFL1, USP13, VPS4A, WIPI1, WNK4, WNT5A, ZDHHC8

Column: NIHMS1554664-supplement-Sup_DataSet_6.xlsx-Go_Neuron_MDD-Unnamed_13
Genes (205): ABCC2, ABCC8, ACADL, ACTR6, ADCYAP1R1, ADRA1B, AKAP5, ANK1, ANO2, ARL6, ASL, ATP1A2, ATP2B1, ATXN7L3, AURKB, B4GALT6, BAZ1B, BCL6, BIRC3, BSN, CA2, CACNA2D2, CAMK2G, CBY1, CCL26, CD44, CD8A, CDC5L, CDC7, CDK17, CDK5RAP1, CELF2, CHMP2A, CKB, CLYBL, COL5A1, COX5B, CPS1, CRYM, CSF3R, CXADR, CYTH3, DAZL, DDX11, DDX6, DECR1, DERL3, DMC1, DNAH1, DNAH7, DPH5, DPYSL3, DRD2, DSP, E2F1, EFHC1, EHD3, ELOVL5, EP300, EPHA5, EPHB2, EPS15, ERRFI1, ESRRB, FERMT1, FGF4, FZD1, GDAP1, GNAT1, GPX1, GRIK2, GRK4, GRM5, HDAC7, HIP1, HIP1R, HNF1A, HNF4A, HTT, IBTK, IGF1, IL23R, IL6, IRAK3, ISOC2, KCNN2, KIF9, KITLG, KMT2C, L3MBTL2, LARS2, LCN2, LMO3, LRRC7, MAP2K4, MAP4, MAP4K4, MAPK1, MARK2, MARK4, MEF2C, MEOX2, MKS1, MLXIPL, MON1B, MXI1, MYBPC3, NBN, NCF1, NCOA1, NDC1, NFKB2, NLGN1, NOS1, NOS2, NPRL2, NPY, NR1H3, NSF, NSUN2, NTN1, NUCKS1, OVGP1, PAF1, PAIP2, PARK7, PARP3, PCNA, PERP, PGM5, PIBF1, PIK3CB, PIKFYVE, PINK1, PLET1, PNPLA6, POLR2B, PPARGC1A, PPP2R5C, PRKAR2A, PRSS21, PSMA6, PTPRS, RAB3A, RAB3B, RAD51AP1, RANBP1, RAPGEF2, RASD2, RBM14, RELCH, RHOA, RNF31, RPL11, SCAI, SCN4A, SCN4B, SDCCAG8, SERPINE1, SEZ6, SIRT1, SLC13A2, SLC17A7, SLC23A1, SLC24A1, SLC37A2, SNX1, SP3, SPAST, SPI1, SPPL3, SREBF1, SRF, ST8SIA5, STRA6, STUB1, SUPT20H, SUPT7L, SYT4, TAC1, TAF12, TAS2R13, TENT4A, TGFB1, THOC3, THRAP3, TIPIN, TNC, TNKS, TNRC6A, TRAF1, TRAPPC12, TRIT1, TRPM5, TRPV4, TTC28, UBR2, UCN, UFD1, URI1, USP19, VCAN, WWC1, YTHDC2, ZPR1
